Paper: PMC5335876
Source: Rummagene, which extracts columns of genes from supplementary tables. Genes are given as human symbols even where the study used another organism, and not in the table's order.

Column: v1.xml-Table_1-Genes_with_Pathogenic_Variants
Genes (45): ABCC9, AGL, AGPAT2, ALG6, ANKRD11, ARHGEF1, ASXL3, BBS10, BCS1L, CACNB4, CFTR, CHD8, COL11A1, COL7A1, COL9A1, COL9A3, CPOX, DES, EFHC1, F7, FANCG, FBN1, FLG, GDF6, GLI2, GLI3, HBB, HEXB, IRX5, KAT6A, KIF5C, MTPAP, NEXMIF, NOTCH1, OTOF, PAPSS2, PLA2G6, RECQL4, SCN1A, SLC2A9, SLC45A2, SMC1A, TCF12, TPO, TREX1

Column: v1.xml-Table_1-Modes_of_Inheritance_Gene_A_Gene_B
Genes (60): ABCA1, ACADM, APOB, ATRX, AVPR2, BCAP31, BLM, CLCN1, COL5A1, CRYGD, DDX3X, DMD, ECEL1, ENG, ETHE1, FLG, G6PD, GALNT3, HEXA, IRF6, ISCA2, KANSL1, KRIT1, LOXHD1, LPAR6, MAN2B1, MCCC2, MEGF10, MEGF8, MMP2, MPZ, MTFMT, NLGN4X, NPC1, NRXN1, OBSL1, PCCA, PDHA1, PHEX, PHF8, PLP1, PRRT2, RAPSN, SCN8A, SERPINA1, SHOX, SLC12A6, SLC35A2, SLC6A1, SMC1A, SOX9, TANGO2, TCF12, TECPR2, TJP2, TRDN, TTN, WFS1, WWOX, XPC
